Paper: PMC8179411
Gene lists read by software from the paper's tables and supplementary files (Rummagene). Names were converted to human gene symbols, whatever the organism studied; row order is not kept.

Column: SC-012-D0SC06623K.nxml--Gene_name
Caption: analysis. The majority of probe-modified kinases mediate phosphorylation of protein substrates (Fig. 4 and **Table 1**)  Probe-modified kinases and binding sites from respective domains detected in TH211-treated Jurkat cellsOXSR1PRKCBLCKCDK1FERPRKCAHK1CSNK2A2DGKACDK2MAPK3MAPK1MAP2K2CSKZAP70GSK3AHK2CSNK2A1PRKDCCDK6MAP2K1PRKAA1PAK1PAK2CAMK2GPDK1MAPK14MAPKAPK3GUK1CSNK2A3PIP4K2CPBKTP53RKVRK1
Genes (34): CAMK2G, CDK1, CDK2, CDK6, CSK, CSNK2A1, CSNK2A2, CSNK2A3, DGKA, FER, GSK3A, GUK1, HK1, HK2, LCK, MAP2K1, MAP2K2, MAPK1, MAPK14, MAPK3, MAPKAPK3, OXSR1, PAK1, PAK2, PBK, PDK1, PIP4K2C, PRKAA1, PRKCA, PRKCB, PRKDC, TP53RK, VRK1, ZAP70

Column: SC-012-D0SC06623K-s002.xlsx-ProteinKinases_Kinmap-Unnamed_1
Genes (30): CAMK2G, CDK1, CDK2, CDK6, CSK, CSNK2A1, CSNK2A2, FER, GSK3A, LCK, MAP2K1, MAP2K2, MAP3K4, MAPK1, MAPK14, MAPK3, MAPKAPK3, OXSR1, PAK1, PAK2, PBK, PDK1, PRKAA1, PRKCA, PRKCB, PRKDC, STK26, TP53RK, VRK1, ZAP70

Column: SC-012-D0SC06623K-s002.xlsx-NonProteinKinases-Unnamed_1
Genes (23): ADK, AGK, AK2, AK3, CMPK1, CSNK2A3, DCK, DGKA, DTYMK, FN3KRP, GUK1, HK1, HK2, NME2, PFKL, PFKP, PGK1, PI4K2A, PIP4K2C, PIP5K1A, PIP5K1C, PKM, TK1
